Paper: PMC5026873
Gene lists read by software from the paper's tables and supplementary files (Rummagene). Names were converted to human gene symbols, whatever the organism studied; row order is not kept.

Column: v1.xml-Table_1-Gene
Genes (6): EDN3 EDNRB GDNF PHOX2B RET SOX10
